Paper: PMC10184917
Source: Rummagene, which extracts columns of genes from supplementary tables. Genes are given as human symbols even where the study used another organism, and not in the table's order.

Column: pone.0285123.s002.docx-3-Gene
Caption: topic 4 has a higher factor score in NRES (Fig 3A, S2 Table in **S2 File**)  (DOCX)  Click here for additional data file
Genes (31): ATG4C BIRC3 BIRC6 CRISPLD2 CYP4F12 DYNC1H1 DYNLT3 ENO2 GATA2 HAT1 HDC HERC1 ICOS IL33R IL5RA LDHB LIMS2 LMBRD1 MYOF NEURL1 NR4A1 PIK3R6 PTGDR2 RAB44 SCOC SEMA7A SLC45A3 SLC7A8 SMPD3 TNK1 UBE2B

Column: pone.0285123.s002.docx-5-SNP_Gene
Caption: topic 4 has a higher factor score in NRES (Fig 3A, S2 Table in **S2 File**)  (DOCX)  Click here for additional data file
Genes (6): CD52 GRK7 NFATC3 PAQR7 SMPD3 SNIP1

Column: pone.0285123.s002.docx-6-Gene
Caption: topic 4 has a higher factor score in NRES (Fig 3A, S2 Table in **S2 File**)  (DOCX)  Click here for additional data file
Genes (7): ACACB ARFGEF2 ATF1 PROKR2 SPN TCF7L2 TMEM186
